Paper: PMC9519636
Gene lists read by software from the paper's tables and supplementary files (Rummagene). Names were converted to human gene symbols, whatever the organism studied; row order is not kept.

Column: 10456_2022_Article_9848.nxml--Gene
Caption: human and mouse, while no genes are increased across all depots and species (Table **1**)  Genes affected by obesity across depots and speciesSubcutaneousNormal dietADIPOQVEGFAIGF1FGFR1METNAMPTSCTRPRLR
Genes (8): ADIPOQ, FGFR1, IGF1, MET, NAMPT, PRLR, SCTR, VEGFA
